Paper: PMC6625063
Source: Rummagene, which extracts columns of genes from supplementary tables. Genes are given as human symbols even where the study used another organism, and not in the table's order.

Column: 12862_2019_1471_MOESM1_ESM.docx-0-Base_pair_Allele
Caption: An allele at the MC**1**  “MC1R haplotypes from fox squirrels (F-) and gray squirrels (G-) with the MC1RΔ24 haplotype as reference.” Table showing MC1R haplotypes. (DOCX 31 kb)
Genes (13): ATP5PF, WHR1, GPANK1, F9, C6orf47, F11, F2, MSH5, F5, F10, PRB3, F7, F3
